Gene lists read by software from the paper's tables and supplementary files (Rummagene). Names were converted to human gene symbols, whatever the organism studied; row order is not kept.

Genes (2175): ABTB2, ZNF225, BLTP3B, PABPC1L, SYTL4, KANK1, SLC18A2, SOCS5, EVC, P2RY1, MGLL, ZMYM6, CHST11, CKS2, TRIM9, PUS10, GPD2, ENPP4, NAV3, GCNT2, HNRNPM, KCNRG, LUC7L, EPHB1, MYLK, PPIA, ABCD3, DLG1, UBN2, MYO19, SMAD2, PSRC1, COL27A1, KLHL24, CREG1, USP19, ELP3, OAZ2, SFMBT1, LRRC34, TRIB1, SLC41A2, UBE2N, SAMD8, TNNT1, DPY19L4, ATP10D, TCEA3, TSC1, RNF217, RAG1, SELENOH, FCHO2, WDR1, ANAPC5, TBC1D2, ZNF260, ACBD3, ACER3, ZSCAN23, MAP3K13, PLIN3, CARD16, RAB30, ZBTB1, ANTXR1, PPP2R3A, SUMF1, IL1B, DST, UBE2S, COL1A1, NUBP1, CFAP418, LIX1L, TNFRSF10D, PLPP3, PRDX4, SKA3, MDM2, FAM167A, THG1L, JPH1, MAPRE2, GOLGA3, DHRS11, EVA1A, DRC9, SHANK1, TCP11L2, ANKRD29, TUBD1, IL7R, MMAA, SAR1A, PTP4A1, SOWAHC, ACTRT3, ALG6, GOLGA8A, COBLL1, HNRNPA1, MAGT1, PDS5B, NSUN4, RBBP4, CCDC14, WTAP, TRUB1, NRG2, ABHD17B, DDHD1, BRD3OS, GOSR2, PAN2, SLC2A4RG, PGM2L1, IRGQ, GFPT2, VEPH1, PLEKHA2, LMNB1, KIAA0586, CPEB1, PXK, BACC1, TM4SF20, ARHGEF10, DAB2IP, WWC1, PLEKHA5, TXNDC17, LCOR, NKTR, RUVBL2, PPP2R2D, ECHS1, HP1BP3, TWIST2, YWHAQ, SYNE2, ABITRAM, COX7B, IFNGR1, UBR2, EIF2S2, PJA1, RIGI, UBE2E2, SEH1L, ARAP2, MLKL, PAK2, SLC4A7, AMMECR1, MTMR9, CHST3, MCU, TRMT6, RIOK3, STS, ELF4, HLA-C, LAT2, MATR3, KIF21B, TMEM51, NDUFAF4, SPART, KCTD14, FRMD5, ZCCHC10, PVR, C19orf33, SLITRK5, PPP1R9A, OSGEP, DELE1, RNFT2, GALNT5, F2RL1, LGR5, GPATCH11, SAT1, LARP6, KIF11, ITGB3, ZNF565, SLC30A5, TRERF1, PAPPA2, OTUD1, CCDC181, ESRP1, VARS1, RAD50, REPS2, SATB1, ARL8B, CIT, VBP1, CACNA2D1, NFATC2, TAPBPL, MAP3K12, ZDHHC21, GATC, ZNF318, TRAF7, SPG21, SLC12A2, LRRC28, XKR6, PLCXD2, VPS37C, TRAK2, WDR47, ASPH, CRMP1, CHD7, QPCT, SYT9, ST3GAL6, NLRP1, KDM5B, AHNAK, QDPR, CSTF2, HSD17B4, PPP2R2A, USP16, S1PR5, LRRC49, CHMP4A, ANKRD28, FRAT2, RABL3, P4HA2, RNASEH1, SLC16A7, TARS1, SCARF1, WASF2, GRPEL2, GIN1, TMEM167B, TARS3, TMEM92, TSHZ3, CCDC7, IQGAP3, GNG12, RCHY1, EID1, GSTP1, ZBED8L, CCDC125, PSMB9, NPAS2, SAMD9, RBPMS, KCTD15, AMACR, FHIT, HEATR3, BTN3A1, TXN2, FAM222B, CACUL1, SAMD9L, ERMP1, TOX4, GNA12, MACF1, GPR137B, MLEC, TNKS2, TMEM164, TMEM263, TRPV1, SH3GLB1, SHB, DIP2A, MRPL12, FBXL13, MPP7, TFDP2, ISG20L2, MCM4, CD58, COL12A1, PPID, TET3, MTMR11, TUBE1, PDE5A, PLPP5, PLN, IFNAR1, DCAF4, UBXN2B, DIAPH2, WDR19, RAB40B, SH3RF3, EFCAB3, PABIR2, TPM1, SLC16A3, EXOC5, MED25, ITGB8, TMEM178A, KHNYN, WIPI1, POFUT4, BTN3A3, HIP1, MPZL1, SLC35A1, CLN6, HLA-B, MAZ, MTSS1, ANK3, IL17RD, FCHSD2, TBX3, ETF1, FYCO1, SMAD3, ABHD5, FKBP15, FAM8A1, RAD52, ZNF609, ARHGAP22, PRICKLE1, USP21, SLC44A5, TPRG1L, VNN1, ZNF449, TRMT5, FKBP9, FNIP2, TDRKH, CFL2, CASP4, FKBP5, TOB1, NDFIP2, PROSER2, ADPRM, GREM1, ZRANB2, RFFL, MSR1, CBLB, DHTKD1, PTBP2, TRMT1L, ELAPOR2, LDLR, SRSF7, SORT1, GDAP1, CCDC88A, SLC17A5, TMA7, EEA1, RNFT1, STX12, IFT88, F11R, TSPAN5, SLC25A51, ATM, GIMAP2, OPA1, AP1AR, CASP1, MIS18BP1, SCD5, MAPK8, TIMM17A, TDRD7, SHMT1, KNOP1, LMNB2, POLK, PPFIBP2, FOXJ3, SPRY2, WEE1, GBA2, SRSF8, GDPD3, NTM, HSD17B2, ARIH2, MRPS35, ATG16L1, ENOPH1, BCL2L1, PRR11, ICAM1, LTBP1, TPM2, NMI, PPARA, GTF2E1, RING1, ZNF410, MRPS18C, CRY2, ZNF232, RPL27A, TGFA, USP24, MIER2, ALDH1A3, LCORL, KIF13B, GSPT1, GABBR1, C16orf46, TSR1, PIGN, PSPH, TTPAL, ARL4C, HSPB1, NHLRC2, ZMAT2, KPNA1, EPB41, SIM2, KIF14, PLK1, SEC31B, TK1, BUB3, PDE8A, PHACTR1, FARP1, CCDC93, UTP23, ATXN10, SWAP70, SMARCD1, CHMP4C, SLC30A1, FRMD4B, EGFR, CEP152, MAFF, HSPA14, SLC71A2, PLCXD1, WDR26, IFITM2, NETO2, ZNF592, CLCN3, ARID4B, ZNF600, KCNAB1, SLC12A6, OGFOD1, ZNF852, FRS2, FOXF2, RAB22A, CAVIN3, LMO4, LEPR, SRPRB, C18orf54, SLAIN1, SPTBN1, PTPN22, NDRG1, PHC2, ZFP36L1, MKLN1, IRAK2, ACTA2, MAML1, RARS2, TFE3, EXOC6, MYOF, PIAS3, PSTK, STX7, PHTF2, ADRB2, ZNF407, TRIQK, KCTD21, ZMAT1, PRKD1, CD274, GID4, TM7SF3, FBXO45, DCLK1, FGF12, TSPAN6, APOLD1, SRGAP2, SLC33A1, ZFHX4, LRRFIP1, EDEM3, ECSCR, SNCAIP, NIPA1, UBR3, EZH1, PIGH, MZT2B, TMED9, SOCS7, NDRG3, COPA, MTRFR, USP2, NME4, CTDSPL, ANKMY1, ENY2, PTX3, NCR3LG1, MAP9, INSIG1, CIZ1, CPS1, SLC35A3, DYM, CGAS, ATP6V1H, RNF187, LRPPRC, MLLT10, ATP5F1C, GRK3, RGS17, MOB3C, SH3PXD2B, TADA2A, PACC1, PELO, MGST1, CD109, FAR1, METTL8, CDC42SE2, RAB18, CALCRL, TEAD2, ACTG1, FMNL3, REST, C10orf88, NDUFB10, FKBP4, BCL9L, SC5D, PIGF, SLCO4A1, KIAA1549, INHBA, ZC2HC1A, EPN2, TMTC3, ANKEF1, PKD2, BIRC5, AP1G1, CLPX, ROR1, ESCO2, ZNF79, NRBF2, PGCKA1, E2F7, RAB8A, MMD, CDKN2AIP, SEMA3E, SEPHS1, SEC24A, ANK1, CCDC50, ZBTB7A, DDX39A, ZFP28, THSD4, SEC24D, UHMK1, USF3, MED23, DYNLT2B, BEX3, VEGFA, BBS9, TNFAIP8, CASK, AHCYL2, AFTPH, BRD8, PDCD4, SMIM7, CENPI, WWC3, CHST14, ADORA2B, KLHL28, LRP6, PCSK5, COLEC12, DNAJB6, RCAN1, CUTC, MTHFS, PARL, TNIP2, NDE1, SHANK2, ARFGEF3, CEP164, NCKAP1, ARL6, HIPK1, GLRX5, SZRD1, CMTM3, TXNDC16, RAB34, NDC80, FMNL1, SEPTIN6, CPEB4, CSNK1G1, INTS7, PPP1CC, CRELD1, REXO2, STUB1, XXYLT1, SVBP, C18orf32, COMMD10, TBL2, PLD6, FHIP2A, P4HA1, RNF180, MRPL21, TRAPPC4, TMEM70, PRSS23, JARID2, ATP9A, MTMR1, HMGN2, CCP110, RO60, DDX60, KCNK6, RRAGB, HSPA12A, ATG16L2, TXNDC15, METTL21A, RGP1, AKR1B1, HELLS, UNC13B, ST3GAL1, USP31, TUG1, POLR3A, GKAP1, PLXNA3, PLA2G4A, CTNNB1, NOL3, PTPN2, EPB41L4B, MAP3K2, TRMT13, ANAPC7, BRWD3, ROBO3, TAF13, SCEL, ATXN3, ZNF37A, ZMIZ2, ORC6, IL31RA, UXT, UBE3B, ZNF862, SNRPB, DDI2, CALD1, COQ10B, RNF170, GPR63, PLCL1, TFAP2A, MEGF9, INHBE, ING5, PAK3, NHS, ST7, RNF168, TADA2B, NOCT, PPP4R3B, NUP98, ANO10, BRWD1, DENND11, DSC2, WBP1L, DTYMK, OTUD4, MROH1, LCP1, ARMCX4, TNFRSF11B, RRN3, H1-4, PLK2, NDC1, TRAK1, KIF27, ANKRD37, CLPP, CTTN, KIAA0040, BICD1, MBNL1, PNN, C3orf52, SOBP, ARHGAP26, CCDC174, FAM135A, SLC30A7, PDPK1, NEDD4, MIDEAS, MAX, EGR1, ATXN1L, CSGALNACT2, ZNF740, G2E3, PPP1R3E, NOP9, SPTLC3, ZNF597, RBM8A, VANGL1, PTPN3, MYO1C, MAPKBP1, CKAP2, PIK3CD, TMCC1, MED12L, NALF1, CNST, XIAP, TMEM268, RBM17, SAMD12, MANEA, TGM2, PSD3, NDUFS6, ULBP2, PSMG4, RNF24, ELOVL1, NAP1L5, KIN, POLR1E, TUBGCP3, CPEB2, GPR107, DUSP5, FKBP14, EXOSC1, HMGB3, PSMD12, SLC38A6, SH3KBP1, GNAQ, ZNF24, SOX17, UBR1, STC1, TAF3, TNFRSF10A, VCAN, ICAM2, CAPRIN2, SIRAL2, TBL1XR1, THAP5, AKR7A2, MNAT1, MBP, JAG1, MR1, IRF2BPL, GSTK1, FBLIM1, TLE1, POLR3D, DEXI, GAN, EXOSC6, LTV1, DEPDC1B, THUMPD1, CABP7, CCDC117, RAB11FIP2, HIF1AN, CASP7, PSMA2, LINS1, AVEN, IFFO2, PDZD2, TFAP2C, PLEKHA8, CAPZA1, NUDT6, FAM114A2, NUP160, CKS1B, JADE3, EAF2, ZNF470, S100A6, ERN1, FER, MFHAS1, RRP15, DCAF1, ADTRP, PRKAG2, CDCA3, RASEF, MAP2K1, ST6GALNAC3, SCRN3, PGGT1B, AMOTL1, ROCK2, PDK1, ELMO2, ZNF106, GLCE, PCYOX1L, WDFY1, POPDC1, MOB1A, DICER1, DIP2C, TPM3, GMEB1, TTK, PPIF, CREBZF, HPSE, PDGFD, BANK1, DBT, FNDC3A, GINS1, CHIC1, DTNA, SDCCAG8, HARS2, ATMIN, RNF213, NEK6, CARS1, ZNF234, GLTP, FBXL17, CREBL2, RC3H2, WRNIP1, PHB1, SNX11, PLEC, POLR3E, CWC25, CDC25B, DDAH1, HACD2, USP48, TPP1, HECW2, IL15RA, CNTRL, GFM1, ZNF786, MED31, NDNF, TGDS, DSCC1, TMEM132A, GLIS3, PDE3B, GOT2, RPGR, FAM234B, FRYL, TAF4B, H2AZ2, B3GNT5, GALNT10, PCMTD1, CDIN1, AEBP1, STXBP1, POLDIP3, PARD6B, SERPINH1, PER3, SLC67A2, TSEN54, IRF9, TRIM5, CALCOCO1, MOSPD2, ITGB3BP, FAM53C, MYNN, SIRPB1, DKK3, NDUFAF6, RHOF, POLR1C, STAT3, GALK2, FHIP1A, SOCS2, FUT1, AKTIP, UBE2K, SEC61A1, RNF141, SNX5, NCAM1, DCDC2, YOD1, CPM, FAP, RHOT1, STK35, TAF15, KLHL18, POLR1F, LMO2, TMPO, TTC33, CDKN1C, PEA15, ZFP64, APBA1, ANKRD46, TSC22D2, RETREG2, BRAP, MAD2L2, SPSB1, C3orf62, H2AC4, USP43, ANKS1A, NBR1, TIRAP, CBFB, ATF6, H1-5, MACROH2A1, NIN, SIAE, TBCEL, TNRC6A, H3C2, SYTL3, ANAPC16, GID8, ARSD, TMEM260, GPRC5A, PTPRJ, TRIM55, EYA3, CNOT6, SUDS3, TASP1, STX3, SLC35F5, ZGRF1, SOX7, ZNHIT6, NIPAL2, NAV1, H3C3, LRIG1, CARD8, SLC35G1, ANGPT2, DOP1A, GDPD1, RPS24, SPTLC2, PRKG1, NCBP3, CNOT4, PRICKLE2, OAS1, BCAP29, EEF1AKMT2, RHBDD1, PDCD2, ATP2C2, ATF7, SLC44A1, SUPT4H1, AURKAIP1, PRKAA2, STAM2, NEO1, STAT5A, UQCR11, MSL1, DOCK10, AP4B1, HEBP2, BNIP3L, CUL7, ZNF227, PKNOX1, ADGRG1, DTL, KCTD6, TXNDC9, STAT5B, ALG8, RFX3, VWDE, THEM4, HOOK3, UCP2, ZNF320, SNIP1, ZBTB24, PGAP2, IKBKB, UTP14A, POP7, POLR1G, CTSS, PLEKHA1, EARS2, IRF2, BICRAL, RNLS, AKT3, HTR7, PPIP5K1, MED14, SSPN, ZXDB, DDX17, XPA, UQCR10, GNL1, DOCK9, SRSF4, SAMHD1, YPEL2, C1orf56, RADX, TPD52, ARSK, SCRIB, MREG, FTSJ1, ZNF92, PTEN, KRABD5, ZNF770, ITSN2, HELB, FAM216A, RHBDF2, ZER1, WDR59, SLC1A4, PPP1R13B, CEP55, ACAT1, FUT4, ZNF286A, LPAR3, ZBTB34, AK9, RPS23, AURKA, MIF, KCNK3, KCNQ5, PRUNE1, PIP4P2, GSTM4, IL15, CCDC32, SPX, SMARCC2, YIPF3, CALM3, RCBTB2, UQCC1, UBTF, LEPROTL1, SPC25, ZSCAN22, THAP6, KIF2C, NDUFA6, JAM2, SLC39A8, HOXA1, CHMP1B, TRAFD1, CCDC88C, SETD4, RTKN, RGMB, RUBCN, AMIGO2, NDUFA3, ATF1, C21orf91, LXN, EPHA4, OCRL, FKBP7, ZCCHC2, TUT7, ZXDC, DIP2B, CXCL8, ZNF207, TRPT1, MTF1, SVIP, MRPL22, H4C5, SETD7, ADNP, TUBB3, THNSL1, PCBP2, STX6, FERMT2, DNMT3A, TLK1, B4GALT1, DACT1, ASPM, TUBG1, PYGO1, KCNS3, CNOT11, FN1, CANX, MSH3, ARRB1, APCDD1L, TRIM27, VAV3, FLNA, TMSB10, FGF1, ZNF44, CLCC1, HNRNPLL, SCG5, NUDT21, CPNE8, RAB4B, SKP1, KLF6, YIPF6, TEP1, TMEM156, PHACTR4, RND3, TRNP1, ZKSCAN1, DKK2, ZNF148, PRKAB2, FAM149B1, TCOF1, IFI44, SSH2, MBOAT2, MCOLN2, CDCA8, IFFO1, TMEM68, IRAK1BP1, ZNF521, IFNGR2, SPATA6L, HMG20B, SEC23B, TRIML2, RPAP3, PWWP2A, TBC1D20, SLC25A44, NBPF10, PHF20L1, TMEM39A, PTER, ATP2B4, NSF, MYO16, LAMTOR2, CHRNE, ATF3, ARL2BP, AGPAT5, TPBG, XYLB, ARL5A, PDK3, GLS, DSEL, TMEM38B, KIF15, C5orf24, SLF1, OSBPL11, WDR17, H2BC5, LMNA, DNAJC24, MAP1LC3B, TRIM23, GBP2, CNTLN, FOLR1, CEBPD, FAM171B, TBC1D8B, CDC42EP3, SNX30, NDRG4, TRIP11, RNF145, MXD1, TMEM245, BTN3A2, KDM2A, DHFR, ATAD1, TADA3, ESYT2, RAD21, TMEM167A, DENND1A, PIK3C2A, GAS6, NAPEPLD, GRB14, ERO1B, PLXNA1, FZD8, ACSM3, HFE, SORL1, CERS6, NREP, EIF5, PDGFA, SLC41A3, GAB1, KIF5C, RAB27A, AGO3, GART, FLRT2, CEP19, EMC8, TNFSF15, CD99L2, DCAF7, ARHGEF7, ARF3, DNAJC1, MLXIP, DTWD1, CLIP4, MEAK7, NUP58, SLC4A1AP, FYRD1, NUDT15, CIMIP2A, SNRNP40, DHRS3, BST1, FBXW2, SLC39A11, B3GLCT, GOSR1, CREB5, GPAM, CYTH2, CSRNP2, ATP8A2, WDR33, PRR4, ZNF827, TOR1AIP1, CLOCK, BTBD7, EIF5A2, ZFYVE27, PRXL2A, MAP3K14, CIRBP, MLF1, HSPA1A, H2AC18, GULP1, KBTBD3, INPP4A, SPP1, CNDP2, APOL6, SERPINA1, CAVIN2, ARHGEF12, FANCI, SOX5, FAM120B, KANSL1L, PDIA4, DNAJC10, CCNI, FBXO3, CENPC, R3HDM4, ALKBH2, PPP3CB, SPECC1L, SOCS6, NRDC, ST8SIA4, ARL17B, RORA, RBAK, TINF2, MTRF1L, SLC25A37, MAP3K15, MGAT4A, TAPBP, CAND1, STMN1, TATDN1, UBE2D1, STAMBPL1, PTP4A2, VPS13A, RTTN, HJURP, PHGDH, RBM41, WDR73, ARL6IP1, LMLN, AKNA, MAD2L1, NHLRC3, OCIAD1, ZNF641, ATL1, ABHD6, TAB3, BTBD8, ZNF202, ECPAS, FAM3C, LAPTM4B, SFR1, SERP1, RMDN1, PRCD, GPATCH2L, RFK, HAUS6, LRRFIP2, GPD1L, ADGRA2, UACA, MARS2, IFIH1, CENPF, APOL3, CFL1, SUB1, C4orf46, RGS7, PPP1R15B, PHF20, GFOD1, QSER1, IFT74, SNCA, IVNS1ABP, RANBP10, CRLS1, F3, SLC7A5, IGFN1, TIMM50, UTP25, ITGA2, KIFC1, MAPK14, DNAJA4, MICAL2, USP34, C15orf40, EFCAB7, H2BC9, SEMA4C, SNX25, C17orf100, DPY19L1, TMEM45A, HNRNPDL, UBASH3B, AHNAK2, OSBPL2, PDSS2, MYBL1, RNASEL, ARMC8, RAD23B, MXRA7, SLC37A3, OMA1, SMC1A, MTRES1, LRRC37A2, VKORC1L1, PHTF1, TBC1D24, PHC3, H2AC14, ZNF384, TNFRSF25, PPME1, GCA, COA3, SGPL1, RBM3, ZNF780B, RTN1, USP46, AK2, TMF1, STYX, R3HDM2, PEBP1, INO80D, CREB1, TEX2, ITPRIPL2, KCTD12, INSC, SURF6, WIPF1, GSE1, CCNF, STRBP, NCAPH, FUT8, SACK1D, RPL23, ERLIN1, SEPSECS, MKI67, NCOA2, ALDH3A2, BCL11A, SPDL1, CSTF1, DUSP22, CALM1, PPP6C, XPO5, CHCHD7, STX2, YTHDF2, ZNF254, SIX4, WWC2, ENC1, CCNA2, PDCD1LG2, LY96, KCTD10, ARMC9, HMGB1, PLCD4, PON2, ST13, NMRK1, LAYN, TNPO1, RAD51D, MED28, RAB3IP, SEC11C, RAB27B, ELOB, BPGM, RSRP1, PAWR, NFE2L2, ARL5B, ZBTB39, ZMYM2, ANKRD6, FOXM1, FOXP1, N4BP2L2, RNF44, PTPRA, PPP1R3D, SPOCK1, FOXO3, USP37, RNPC3, CCDC85C, TPK1, THAP1, COX14, PCOLCE2, PLCB1, WNT7A, B3GNT2, XRCC1, GBP1, HOXB2, SCFD2, RNF19B, ZC3H6, ITGB5, BACH1, CLP1, ECE1, ARHGAP32, FAM169A, ZCWPW2, FAM131A, UTP14C, CCNT1, DVL3, ATG2B, ABCC9, DLG4, COL13A1, ZNF621, CA13, MARK2, AP1S2, PCTP, LAMA4, TET2, MED21, HDAC2, DCTN2, DOK4, STYXL1, SRC, CYP2J2, CENPE, GPNMB, AJUBA, IDS, TIMP1, SPIRE2, MICB, PLCG2, NQO1, DYNC1H1, EMP1, WWP2, PPP1R26, ANKRD12, EXD2, GPX3, CDCA5, NSFL1C, SYNC, POLR2L, MARCKSL1, RIC1, NIPAL1, KLHL15, KLHL7, LRIG3, ANPEP, TAS2R45, SLC7A6OS, COG6, PBRM1, KLHL42, MRTO4, ODC1, MFAP3, SPRY4, RBFOX2, SLC16A1, ZFYVE26, NCAPG2, ELP1, HDLBP, SGO1, BRIP1, LGALSL, CXCL2, NXT2, RMND5A, NASP, DNAJC7, VSTM1, RWDD2B, HINT1, PMEPA1, SCAF11, POMGNT1, ASPHD1, LAP3, RXYLT1, MDM4, PHLPP2, ALG13, THRAP3, KAT6B, SS18, TRIM56, TSGA10, C2orf42, PIGL, ZNF184, BCL2L13, SLC2A13, PTBP1, SLC30A9, NCAPG, BFAR, POP5, CSNK1A1, METTL25, TMEM248, BTRC, PDIA5, C11orf24, PAIP2, UBE2G1, ALDH1L2, ZNF805, PTN, ANKRD13D, PRDM1, CD83, GDI1, ENTPD7, MINAR1, EPG5, PIGX, CACNB4, AHCTF1, FEN1, SCAPER, DZIP1, SELENOS, NEK2, KLF4, VPS54, UBE3C, AP4E1, RSL1D1, CRTAP, TYW1, POLI, NT5E, EDA2R, ERCC1, HNRNPD, LAMC2, ARHGEF28, DCAF10, CASC3, FGFR1OP2, EML2, PPIC, CCDC186, MCEE, DYNC2H1, LOXL2, SYNE3, FGFBP1, ATP5MG, DMD, SNTB2, FKBP11, KIAA1549L, PHF6, LATS1, ABRAXAS1, LRCH1, ATXN1, CENPU, ZNF83, MTFR2, MAMLD1, HM13, CORO1C, H2AX, ERAP2, MIER3, DNASE1L1, SREK1IP1, SLC9B2, ESM1, B4GALT6, PARP2, RABGGTA, RIF1, SESN3, CDK19, VAMP1, DBI, SKI, PLXNC1, MARCKS, ALDH3B1, ING3, WASL, EVI2A, PARP6, ZNF275, RFXAP, IGIP, FMN1, LRMDA, ZRANB1, DPH2, ITPR1, BCL7A, PITHD1, ZDHHC23, UBXN8, SRP72, NARS2, TNFRSF21, HOMER1, ESYT1, MELK, TM9SF1, CCDC69, P2RX5, ORMDL1, TXNIP, TMEM107, SQLE, ERAP1, FBXO32, IL6R, DAAM1, LACC1, MYO1D, SLC9A7, AGTPBP1, HUS1, COX11, SEMA4F, ARHGEF5, PRTG, CHAF1A, RACGAP1, GPR161, MFSD6, HECA, PTPRN2, TCP11L1, NRIP1, DNASE1, FKBP10, RAP1GDS1, NXPE3, FUNDC2, PITPNC1, HEMK2, NAA25, RAPH1, HDAC6, HMGA2, VMA12, ARHGAP12, NDUFB5, TLCD4, CAMSAP2, SCOC, CBX5, SUZ12, SGF29, PKIA, WSB2, PAICS, TMEM144, H3-3B, ADAMTS9, TRMT10A, CNOT1, BCL2L2, KNTC1, RASA1, SGTB, TLE4, CTDSP2, LYSMD2, SEPTIN7, CTR9, SUV39H1, VLDLR, GLIPR1, DYNLT1, OGA, MITF, PNISR, TCAIM, RMI1, KLHL8, HSD11B1, SMC4, FAM89A, GTSE1, CEP20, MAP3K20, COX17, CPQ, TOR1B, CTC1, RBM47, PLS1, PTTG1, GSDMB, ENO2, CAMKK2, HAPSTR1, GTF2A2, SUFU, SLC6A15, PLAGL1, CAV1, PBX3, ZHX2, CDC14A, NUP43, TRMT11, BMAL2, PTGS1, INTS13, MPDZ, FANCG, KCMF1, GON7, C2orf68, BEND3, ERBIN, TSEN34, RABGAP1L, CREBRF, RBM25, ACVR1B, PER2, GALNT6, TBPL1, TUBB4B, DZANK1, VRK1, CTSC, ZFP69B, OAS3, KIAA0319L, CENPA, CITED2, COX8A, OSCAR, RBX1, SNRNP27, MRPS31, ARHGAP9, SMAP2, BIRC3, ASTN2, MLPH, ERC1, SH3BP5, DCUN1D4, MBD1, DNAJB9, CYP51A1, PTPN21, ANKRD10, ILRUN, HMGN3, KDM1B, AMPD3, TNIP3, LPAR5, CLDN16, TFDP1, SACK1B, TMEM65, SCYL2, PRP4K, TBC1D2B, ATXN7, ADA, PWP1, ST6GAL1, FBLN7, TM2D1, PPP1R3B, CTPS2, ACVR2B, RPUSD3, DNAJC16, VPS50, PGBD4, AMOTL2, MED6, ADSS2, PAK1, KLF12, MRPS22, CD40, KIF18A, PDHX, CTHRC1, SIGLEC15, INTS4, ABCB10, PPTC7, GRIN2D, TPD52L1, PRKAR1A, BTBD6, ACYP1, SLAMF7, GEMIN5, NMNAT1, QTMAN, BCL11B, POLD3, RPF1, PTGR2, SIRT3, REPS1, SNX12, BUB1, BAG6, VAPA, UBE2D4, PANK2, BRI3, NUDT7, POLR1H, SIAH2, ZNF697, TUBA1C, NFYA, CCNA1, PHLDB1, RNF214, MYH10, KPNA3, SMCR8, MARCHF6, NUSAP1, PIGY, SMARCB1, PDLIM5, GLYR1, HNF4G, FAM114A1, PIKFYVE, CCDC85B, IL27RA, FHOD3, ABCA1, GPATCH2, EID3, ATAD2B, CEP128, PXN, FOXD1, PGP, OXCT1, ETNK1, SLC36A4, FGD4, STN1, KIF20B, UBE2L3, HMBOX1, NFKBIA, EFNB2, EIF3B, MOSPD1, RDX, ABLIM3, CACNB3, GLT8D2, HRH1, OCLN, TSEN15, PSME3IP1, INTS6, TMEM185B, HDAC9, SELENOI, RPS6KB1, ZBTB20, SP2, LARP4, CCNDBP1, NFIB, SNX9, RTL8C, RHPN2, FBXO21, CLDN12, ALOX5AP, CDC25C, BCCIP, PREX1, NMNAT2, SUSD5, CAMK2D, HEG1, PLCL2, ZBTB43, KRTCAP2, SECISBP2, ZNF264, CDC37L1, ACSS3, NDEL1, STMN3, PHLDA1, CLN5, TMEM87B, ATP2A2, WIPI2, PLAC8, CPED1, PPP1R10, VMP1, CASKIN1, NEDD8, SYNJ2, RNF144B, BDNF, SLAIN2, TTC14, SRSF3, FTH1, TFPI2, ADAMTS6, STARD10, MKRN1, ZNF2, ZWINT, COA1, TARDBP, RPL37, VDR, SERPINE1, RNF11, ZNF473, TSC22D3, FASN, WNK1, KIF1B, CCND2, LAMB3, STEAP2, TBC1D1, FNDC3B, GPBP1L1, TUBA1B, C5orf34, WDR89, SIK1, PAM, CRY1, SYTL2, METRNL, TIMP3, POFUT3, RSPH3, SPON1, SRI, PICALM, DEPDC4, RBMX, CLEC2B, EPHB2, DIPK1A, ANKH, PRPF40A, TBC1D32, COX19, ADAM23, NSMCE1, ATP2C1, PATJ, ZNF710, USP53, ZBTB44, TRIP13, ZNF397, DHPS, HLA-A, RBM22, HELQ, EIF4EBP2, BTF3L4, NEDD9, ARHGEF18, CAP2, ERCC6, RMND5B
Column: pone.0022508.s014.xls-miR128tfx_HEY-Gene_Symbol
Caption: mRNAs present were determined by Affymetrix microarray analyses (HG-U133 Plus 2.0; Tables S9 and **S10**)  Differentially expressed genes between miR-128 transfected and negative control transfected HEY cells. Differentially expressed genes (fold change ≥1.4, 5% FDR) in miR-128 transfected cells compared to miR-NC transfected cells. ‘Probeset ID’ refers to Affymetrix HG-U133 Plus 2.0 probeset identifier. ‘Gene Symbol’ shows the official gene symbol for the corresponding Probeset ID. ‘log difference (miR128-miR-NC)’ refers to the difference between average log2 signal values of miR-128 transfected group and the miR-NC transfected group. ‘q-value (%)’ shows the false discovery rate calculated using the SAM algorithm. Predicted targets from miRanda (M), TargetScan (TS), and PicTar (PT) are also shown.(XLS)  Click here for additional data file

Genes (553): TET2, DBI, PTPRA, WDR59, LDLR, UBE2D1, RAD21, ITPR1, ESCO2, DDAH1, TMEM70, CRLS1, ZNF827, SWAP70, SOCS5, TIMM17A, GCA, PPP2R3A, CBFB, SAMD12, YPEL2, DIP2A, EPHB1, CXCL8, EVC, ATXN10, AP1G1, PHGDH, SYNJ2, MAPK14, ANKRD10, DCAF7, NDUFAF6, PRXL2A, COX7B, TSR1, DYNLT1, ELOVL1, ADAMTS9, RIC1, MYO1D, MYBL1, E2F7, TNFRSF10D, GPAM, AGO3, BRAP, BUB3, ABCA1, KIF21B, LMO2, BTN3A2, MED31, MAPRE2, NDC1, TMA7, PAWR, AKT3, PTER, DYNC2H1, UBE3C, KLHL7, CLP1, EPHB2, ZNF470, NMI, SC5D, MDM4, CDKN1C, VLDLR, RND3, AHCYL2, UBE2N, LAMC2, HMGA2, SLC35A1, THEM4, CD274, FGF1, KIAA1549L, HP1BP3, DCDC2, DTNA, STYX, LRRC28, NXT2, WDR1, RPGR, MCU, TRAK1, DPY19L4, SUFU, TNPO1, PRKD1, ATG16L2, NALF1, SMARCB1, TOX4, PDS5B, COX8A, NME4, UBE2E2, PSME3IP1, ECE1, SOX7, ARMC8, USP34, ALG6, UBR1, RUVBL2, ZNF449, ZXDC, NEK6, TRIM23, CEP55, PHC2, DENND1A, PPP4R3B, ZFP64, TBX3, DMD, SATB1, CANX, EVA1A, HMGN3, ITSN2, CALD1, TASP1, KLHL28, RPS6KB1, SLC16A1, NEK2, SOBP, MICB, SLC35G1, ARHGEF10, CNOT4, ELMO2, SLC25A37, FAM234B, UBTF, MGAT4A, MLKL, ARL8B, SLCO4A1, DZIP1, RMND5A, CXCL2, HLA-B, FRYL, SKP1, DST, SEPTIN7, CSNK1A1, DNASE1L1, EXOSC1, GALNT5, PLEKHA2, CASC3, TARS3, PHB1, CENPU, LRRFIP1, CORO1C, CD40, LTBP1, LOXL2, CNOT6, TBC1D1, EIF2S2, ARL2BP, RAD51D, SPG21, STX3, GTF2A2, KLHL18, ZBTB24, TSEN34, ST8SIA4, EID3, CAP2, HNRNPLL, PITHD1, RC3H2, TCP11L2, UQCC1, HNRNPA1, R3HDM2, DOCK9, RO60, NUDT21, PCTP, DCUN1D4, ABCD3, GNA12, EAF2, EID1, BCL11A, ANGPT2, NAP1L5, PPIF, VAV3, SYNE2, PLD6, CAV1, GFM1, PLEKHA5, RAB27A, PHF20L1, MIER3, CPNE8, SRGAP2, ELF4, NREP, DHTKD1, RTKN, FKBP9, F3, NHS, APCDD1L, DHFR, LMNB1, NAPEPLD, ALDH1L2, SP2, KCNK6, MMD, ORC6, FBXW2, BUB1, WTAP, ATF6, DSC2, TRIM55, ANKRD28, C16orf46, ZMIZ2, ZNF254, TMEM245, CLCN3, RAD50, UBE2K, KLF4, HIP1, ZKSCAN1, PAM, TSC22D3, ITPRIPL2, TMEM87B, PPFIBP2, GLRX5, USP2, RMI1, WDR26, SLC39A11, SLC35F5, STX7, RABGAP1L, HELB, MTRF1L, FAM135A, SOCS6, PKIA, STK35, OGA, MBD1, FBLIM1, ANK3, PDIA5, PDHX, SPTBN1, NSUN4, SFMBT1, TMEM167A, IRF2BPL, RHBDF2, GOLGA8A, IRAK1BP1, CIRBP, CAPZA1, SIRPB1, DKK2, CAMKK2, UBE2L3, CLPP, CAMK2D, RAB11FIP2, HOMER1, JAG1, PAIP2, ORMDL1, RAB34, RIOK3, PLEKHA1, ADNP, STEAP2, NCBP3, ADAMTS6, WEE1, NCKAP1, ST6GALNAC3, CPED1, PHF20, VCAN, KIF1B, IQGAP3, TYW1, FNDC3A, ERBIN, PLAGL1, THAP6, TMEM178A, FUT8, BEX3, ANKRD13D, NKTR, PVR, PRKAG2, UBN2, ALDH3A2, B4GALT1, CCDC88A, PLCL2, ZFP36L1, IVNS1ABP, GOT2, HUS1, MARCKSL1, NFE2L2, SLC17A5, ST13, TMEM68, TPD52L1, NT5E, NRBF2, TRAPPC4, ARID4B, RNASEH1, IFFO2, LAP3, WDFY1, ARHGAP12, WASL, ARL6, SEC24A, SRI, RBX1, ADRB2, SAR1A, ABITRAM, NUP43, ASPH, AP4B1, DDX17, RDX, HMGB3, NETO2, LAPTM4B, PANK2, TRAF7, GALNT10, CAND1, AK2, RPL37, CASP1, TBC1D8B, ERLIN1, TM4SF20, CCNF, AP1S2, PLCB1, RCHY1, IFT88, GREM1, SCD5, VPS13A, ANKS1A, ARMCX4, KCNAB1, SLAIN1, ELP1, PGGT1B, POPDC1, SNX25, WDR17, GCNT2, TRAFD1, SVIP, RGS17, KIF11, H3-3B, MED28, MLLT10, MRPL12, PON2, APOLD1, RSL1D1, PPP1CC, PWWP2A, SNRNP27, RTTN, SPRY2, SZRD1, ZCCHC2, GPNMB, RAG1, PGAP2, PROSER2, MACF1, BIRC5, NUSAP1, PNISR, NRIP1, SPTLC3, WDR47, MCM4, LRP6, SEC61A1, TXNIP, NCAPG, SRP72, MSL1, ATP6V1H, MIER2, REPS1, ABCB10, WWP2, EARS2, POFUT4, CCDC88C, DACT1, KRABD5, PAICS, MED14, OPA1, PSMB9, WDR19, PABIR2, PRICKLE1, NAV3, DOP1A, EZH1, PTBP2, CLIP4, GDAP1, TMEM263, HSPA14, SYT9, ABHD17B, IKBKB, FAR1, AKR7A2, TSPAN6, SUZ12, DNAJA4, UTP25, ATF3, STAM2, PDK1, PHF6, TEX2, CCDC125, ERO1B, HMBOX1, HFE, SLC12A6, CCDC7, SERPINH1, GPR161, PPP2R2A, ZNHIT6, KIF13B, PTPRJ, HDAC9, PLPP3, SS18, TFDP1, NARS2, FARP1, NEO1, WNK1, MOB3C, ZBTB44, TFAP2A, FBXO21, DNAJC16, TCAIM, IDS, RPS24, GLTP, CHST11, GPD2, LACC1, RBPMS, GOSR1, ZNF397, SLC38A6, NSFL1C, TPM1, ANO10, RAD52, SETD7, TLE1, WBP1L, MAP3K12, SYTL4, SPP1, PIK3C2A, MACROH2A1, POLR1F, CNTLN, RHOT1, GPATCH2, ADPRM, SEH1L, VAMP1, FN1, PRTG, TMEM248, CEP128, ROR1, CTPS2, NUDT6, SAMD9L, SEMA3E, COBLL1, SEMA4F, ING3, NHLRC3, GABBR1, ADORA2B, NCAM1, KDM2A, SEPSECS, ENO2, SKA3, MARCKS, HLA-A, ZNF286A, RMND5B, PPME1, TMSB10, SUMF1, TCP11L1, MYH10, CTDSP2, CITED2, SORL1, YWHAQ, NFATC2, EDA2R, PLK2, ATXN7
Column: pone.0022508.s014.xls-miR128tfx_HEY-miR-128tgts_M

Genes (167): NKTR, CLPP, DDAH1, MYH1, KIAA1549, LDLR, F3, PDPK1, TMEM167A, GREM1, YPEL2, CORO1C, MIER2, PDK1, E2F7, SAMD12, PPIF, DUSP5, PDHX, SPTBN1, SETD7, SRP72, RPS6KB1, FAM222B, TSC1, JAG1, PARD6B, ADORA2B, EIF2S2, FRYL, PHGDH, FLRT2, TRIM23, GPAM, CTDSP2, PHF2, PDS5B, MED14, ATXN1, KIAA1549L, UBE2K, EDEM3, RO60, FBXO21, UBE2E2, SEC24A, RUVBL2, HNF4G, NCAM1, PHB1, ZFP36L1, TMEM248, SOCS6, VANGL1, PRKD1, HMGB3, CREBRF, EIF5, VAV3, NAP1L5, NAV3, TMCC1, PPARA, GLTP, ZFHX4, GRIN2D, NEK2, APOLD1, SMAD2, ANK1, NCBP3, MFHAS1, USP46, ITGA2, GNG12, PXN, SLC39A11, UBR1, EPB41, NREP, LARP4, PHC2, RND3, PTPN3, ST6GALNAC3, PPP1R9A, ZNF24, SP2, SRGAP2, PPME1, CTDSPL, NFIB, SUZ12, PDE3B, PLK2, KCNAB1, MMD, OPA1, MLLT1, ACTA2, AK2, HIP1, LRP6, KCMF1, NHS, RGS17, PITHD1, CCDC88A, DCUN1D4, HEG1, NALF1, SZRD1, TNPO1, TXNIP, PGM2L1, ABCA1, NEDD4, UBE2N, NRBF2, NEO1, SPRY2, DKK2, EPHB2, SMCR8, NXT2, RNF141, SOX7, STK35, REPS1, ZBTB34, GFPT2, CCDC88C, ARF3, MAPK14, CNOT6, ATP9A, ITSN2, KLF4, TAB3, ING5, SWT1, NAPEPLD, NEK6, ARHGAP12, ZBTB39, CITED2, SS18, MARCKS, SEC61A1, ANKS1A, KLHL18, PPP1CC, CXCL2, PDIA5, CASC3, SAR1A, CPEB4, ECE1, ZNF827, PAIP2, GCNT2, H3-3B, WNK1, TVP23B, GPD2, TET2, ARMC8
Column: pone.0022508.s014.xls-miR128tfx_HEY-miR-128tgts_TS

Genes (108): PHB1, ARID4B, PPME1, KCNAB1, DTNA, PKIA, ABCA1, MAPK14, STK35, NEO1, ADORA2B, GLTP, PAIP2, SP2, CLCN3, CCDC88A, WTAP, FAR1, H3-3B, PPP1CC, DUSP5, HMGB3, MMD, ANK1, GSPT1, CREBRF, SPRY2, CPEB4, ARHGAP12, MIER3, NFE2L2, PTER, DKK2, NCBP3, NRIP1, NEK2, RND3, TAB3, LTBP1, AK2, PRICKLE2, CIT, SEC61A1, KLF4, PDS5B, MARCKS, KPNA3, TMCC1, GREM1, EDEM3, E2F7, GFPT2, CAPZA1, NEK6, ATXN10, WEE1, ARMC8, GNG12, PDIA5, RNFT1, BEX3, NAV3, SOCS6, NHS, VAV3, CITED2, GTF2A2, SZRD1, GOSR2, TMSB10, ITSN2, PHF6, ARL8B, GPAM, ING5, ZNF827, FLRT2, RO60, DCUN1D4, CTDSP2, UBE2N, PGM2L1, SLC39A11, CBFB, CASC3, RMND5A, CNOT6, REPS1, NRBF2, NREP, CTDSPL, CORO1C, BCL11A, NEDD4, ZFHX4, PLK2, MED14, EPHB2, SCAF11, EGFR, DCAF7, UBE2E2, USP46, CREB1, PTPN3, ST6GALNAC3, PRKD1, NXT2
Column: pone.0022508.s014.xls-miR128tfx_HEY-miR-128tgts_PT

Paper: PMC3141058 (part 7 of 8)
